Paper: PMC3137633
Gene lists read by software from the paper's tables and supplementary files (Rummagene). Names were converted to human gene symbols, whatever the organism studied; row order is not kept.

Column: pone.0022274.s002.xls-GSE6532_DEG-Unnamed_1
Caption: same analysis protocol. The full list of the DE genes can be found in **Table S1**  Differentially expressed genes between tamoxifen resistant and sensitive tumors in each data set (adjusted p value<0.05).(XLS)  Click here for additional data file
Genes (275): SLC35E3, KLF4, NTAQ1, C8orf33, LAMB3, TSPAN4, DENND2B, INSIG1, DHX40, CCL19, XPOT, TMEM33, ATXN7, SLC30A9, COL16A1, PPP3R1, PDGFRL, ACTL6A, SLC4A7, AP5M1, ZFAND1, KLF2, SPCS3, YIF1A, AURKA, BLTP3B, LRP1, C1R, SLC25A4, BCCIP, CD37, CEP76, RANBP9, PFKFB3, RLIG1, NCAPG, EPCAM, DDB2, MRPL42, ZFP36, GAS6, DUSP1, RRP15, VWF, MELK, B3GALNT1, SATB1, RAB22A, ARFGEF2, LAMB2, NR1H3, GRPEL1, CD2AP, PRELID3B, IGFBP6, ANKRD46, SGK1, RSRP1, CSTF1, CD74, HMGCR, HDAC2, PPID, SQLE, PAQR3, HMMR, HCLS1, CFD, RB1CC1, DPY19L4, UBA7, NUDT4, TOP2A, OLFML2B, BBS10, SYNCRIP, MRS2, UBE2V2, RACGAP1, NSDHL, MAD2L1, RAB11FIP1, LTBP3, FYN, C1RL, SETD6, LTF, SCUBE2, CCT6A, MOSPD1, ATP6V1C1, ISOC1, COL3A1, PBK, MAFB, ZNF304, LMO2, CILP, RNF14, HSPH1, PMP22, NMD3, TOPBP1, MMP2, CX3CR1, VBP1, TAF11, SLC31A1, LIN7C, PLA2G12A, FOS, PDCD2, VRK1, LSM1, CCT2, ENOPH1, RPP40, KIF11, CXCL12, RAB31, UBE2C, CMC2, PRIM1, ACTR6, MYO1F, C1S, COL6A1, EGR1, RFC5, EPB41L4B, JUNB, RMDN1, POLR2K, SERPING1, DDX52, MCUR1, FBXO5, FXYD5, RMI1, RPRD1A, CCDC59, PPP1R2, TRMT11, SERPINF1, EGR3, COL6A2, ATP9A, RIDA, GNE, CELF2, TTK, ZNF350, PSMG1, LIN37, MTERF3, COL1A1, WSB1, BIN1, HAUS3, PPAT, EEF1E1, TBPL1, TRIM22, PAICS, CKAP2, ZNF468, ZFHX4, IGF1, CD248, NAE1, HSPG2, ZCCHC24, TMSB15A, PGK1, THAP10, PSMD7, PRC1, ECT2, CRIPT, RFK, IFITM2, PLSCR4, TRAPPC13, SMC2, LOXL1, LAMA2, PCMT1, DLGAP5, ZDHHC13, CSE1L, EVL, ATP6V1H, KRT15, FSTL1, BCL6, RFC3, EFEMP2, IDH3A, PLAT, HDHD5, CRY1, EMP3, IGFBP4, GOLT1B, AEBP1, TMEM97, FKBP3, TRIP13, TRANK1, EMC2, ECHDC2, GUF1, MTFR1, ANKRD27, CEP55, CSF1R, CCNB1, BNIP3, AGL, EIF1AX, MRPL13, ZBTB20, HLA-DQB1, KIF4A, HEBP2, CAVIN1, PLEKHO1, THBS3, ATG5, ZFP36L2, COL5A3, ERGIC2, ANAPC10, HTRA1, SEMA3G, HLA-DPB1, STARD13, TNS2, YEATS4, ISCA1, SLC25A13, FBN2, FAIM, CRISPLD2, GNG12, CENPU, IL10RA, ERLIN2, HSPA13, CCNE2, MAPK13, NDC80, COL6A3, PIGF, STS, C3, MTHFD2, POLE3, QRSL1, HLA-DPA1, RFC4, SEC14L2, PSPH, MICAL1, ATP2B1, LAPTM4B, GPX3, FGF13, CENPA, USP46, FANCI, BUB1B, CIAPIN1, COMMD8, CAND1

Column: pone.0022274.s002.xls-GSE6532_DEG-Unnamed_5
Genes (269): CCNB1, LIN7C, PPAT, MRS2, SERPING1, TMSB15A, PCMT1, GAS6, ATP6V1C1, EGR3, GNG12, ACTL6A, NUDT4, LAMA2, MRPL42, EVL, RAB22A, IDH3A, TRANK1, KRT15, PRC1, SLC31A1, PLEKHO1, ZFP36L2, CFD, SGK1, CCDC59, HSPG2, DUSP1, ISOC1, IGF1, MTERF3, FAIM, ZFHX4, CCT2, RFC3, SLC4A7, FBN2, SPCS3, PPP1R2, ATP9A, COL6A3, GUF1, VRK1, DDB2, RLIG1, AGL, B3GALNT1, ACTR6, MOSPD1, SQLE, SETD6, OLFML2B, C1R, BBS10, GPX3, TOPBP1, XPOT, HMGCR, COL3A1, AURKA, COL16A1, KLF2, BCCIP, PDGFRL, UBE2C, MELK, TBPL1, EEF1E1, HDHD5, ZBTB20, KIF4A, BUB1B, UBA7, CAVIN1, HCLS1, EIF1AX, COL6A2, LAPTM4B, ERGIC2, TMEM33, CCL19, CENPU, EPB41L4B, YIF1A, EMP3, TRMT11, FBXO5, SLC25A4, STS, RFK, EFEMP2, CILP, ZCCHC24, COL5A3, ZDHHC13, PSMG1, ANKRD27, ERLIN2, HMMR, TAF11, SYNCRIP, THAP10, SCUBE2, FOS, JUNB, RAB11FIP1, TOP2A, GNE, RFC4, ZNF468, HSPH1, HLA-DQB1, YEATS4, PAQR3, BIN1, FKBP3, C1S, MAD2L1, MTFR1, HTRA1, LRP1, QRSL1, CSF1R, EPCAM, ATG5, MTHFD2, CAND1, PLAT, CCNE2, PLA2G12A, ANKRD46, TNS2, RAB31, RIDA, MAFB, WSB1, LOXL1, DPY19L4, ANAPC10, POLE3, NDC80, PGK1, ATXN7, ECHDC2, C3, FYN, LAMB3, FANCI, MICAL1, GRPEL1, IGFBP6, ATP6V1H, NTAQ1, MCUR1, MRPL13, IGFBP4, IL10RA, PSPH, FGF13, ZNF304, CRISPLD2, PSMD7, LSM1, SLC35E3, ENOPH1, ATP2B1, RPRD1A, TSPAN4, RB1CC1, SATB1, UBE2V2, AEBP1, KLF4, USP46, BNIP3, DLGAP5, HSPA13, RANBP9, COL1A1, CD248, LTBP3, SEMA3G, PRIM1, NMD3, RMI1, CSTF1, RMDN1, NR1H3, LMO2, CD2AP, CELF2, FXYD5, GOLT1B, NAE1, ECT2, MMP2, CD74, CENPA, PFKFB3, CRIPT, EGR1, PAICS, ISCA1, CMC2, C8orf33, DHX40, RACGAP1, EMC2, NSDHL, PIGF, LTF, POLR2K, SEC14L2, PPID, PRELID3B, BLTP3B, TMEM97, BCL6, ARFGEF2, PMP22, VBP1, SLC30A9, CSE1L, FSTL1, TRAPPC13, COL6A1, C1RL, IFITM2, CEP55, PLSCR4, HAUS3, TTK, CKAP2, PDCD2, SLC25A13, HDAC2, RSRP1, VWF, TRIM22, CCT6A, SERPINF1, DENND2B, RFC5, MAPK13, MYO1F, CIAPIN1, STARD13, LAMB2, KIF11, RNF14, TRIP13, HEBP2, CRY1, RRP15, CXCL12, THBS3, ZFP36, COMMD8, CEP76, NCAPG, ZFAND1, PBK, CD37, AP5M1, SMC2, CX3CR1, RPP40, INSIG1

Column: pone.0022274.s002.xls-GSE9195_DEG-Unnamed_1
Genes (128): REEP6, DBF4, DMXL2, KIF14, SKA2, TMEM101, MCM10, SUSD3, OSBPL1A, CTSV, GSTM4, PLA2G7, FEN1, DEPDC1, RUNDC1, LMNB2, TBC1D31, ADCY9, CH25H, TMEM80, BUB1B, LIAT1, CEP95, SPC25, FBXO45, NSUN7, SYAP1, KIF20A, TPX2, ANLN, MROH1, NCAPG, GMNN, KDM4B, TTC39A, HSPA4L, LDAH, PTRH2, CYP4X1, GREB1, RUFY3, USP32, PRC1, TOP2A, CABLES1, IDH3A, CENPE, RPS6KB1, SEC14L2, CENPF, PPP1R3B, ODF2, LRP8, PSMD12, EZH2, TMOD3, GTSE1, TGFBR3, CTPS1, KBTBD3, STIL, KIF23, ARHGEF28, AMD1, TUBD1, FAM110B, KIF4A, TXNRD1, C8orf76, CHN1, CDKN3, KIF15, EPN3, PDZRN3, CX3CR1, SPAG5, RAD54B, SCRN2, ABAT, NUSAP1, EXO1, RDH10, UPP1, CEP55, GABPB1, NOP16, ASAP2, KIF2C, STC2, ZNF552, SIK3, TENT5B, NME5, CENPN, PPP3R1, BCKDHB, CCNB2, ESPL1, SLC7A8, NDRG2, METTL25B, MELK, RACGAP1, TIGD1, PHYHD1, DSCC1, DEPDC1B, CDCA7, AZGP1, CABYR, KIF11, PSTPIP2, LYAR, TMEM42, FANCI, ALYREF, ASNS, ALDH6A1, NOP58, HJURP, FOXM1, DLGAP5, RRM2, CCNE2, CYBRD1, TRPM7, MKI67, SLC44A4

Column: pone.0022274.s002.xls-GSE9195_DEG-Unnamed_5
Genes (128): SPC25, RUFY3, SKA2, CCNE2, PPP1R3B, CDKN3, USP32, TMEM101, DMXL2, ANLN, FAM110B, RDH10, KIF15, CTSV, TUBD1, KIF23, ARHGEF28, STIL, RAD54B, RNF227, CTPS1, ADCY9, ABAT, CENPE, NOP16, SLC7A8, FEN1, NME5, RRM2, FOXM1, RUNDC1, CX3CR1, LYAR, ODF2, TRPM7, PRC1, TXNRD1, SYAP1, CDK1, BUB1B, MELK, TGFBR3, NCAPG, NOP58, KIF4A, DBF4, GREB1, KBTBD3, DSCC1, MKI67, NSUN7, PLA2G7, KIF14, PSTPIP2, TTC39A, IDH3A, SPAG5, FANCI, MROH1, EPN3, CEP55, CABYR, CH25H, PTRH2, AZGP1, PSMD12, ESPL1, SEC14L2, TBC1D31, GTSE1, CCNB2, HSPA4L, FBXO45, PHYHD1, SLC44A4, ASAP2, TOP2A, METTL25B, PDZRN3, GMNN, C8orf76, CENPN, KDM4B, UPP1, RPS6KB1, OSBPL1A, HJURP, MCM10, CHN1, KIF20A, REEP6, ALYREF, CYBRD1, GABPB1, EXO1, LIAT1, KIF11, TPX2, CYP4X1, TMEM42, SCRN2, GSTM4, ALDH6A1, CDCA7, ZNF552, SIK3, NUSAP1, CABLES1, NDRG2, STC2, DEPDC1, ASNS, CENPF, LRP8, DLGAP5, TMEM80, AMD1, BCKDHB, TENT5B, LDAH, TMOD3, SUSD3, DEPDC1B, KIF2C, EZH2, RACGAP1, TIGD1, LMNB2

Column: pone.0022274.s002.xls-GSE9893_DEG-Unnamed_2
Genes (246): LST1, MS4A7, ITGBL1, TLX3, CTF1, UBE2S, CLDN4, FXYD5, PCLAF, VWA5A, MCM4, NQO1, PDP2, LRG1, RERG, GPR137B, ASPM, RHOBTB3, TMC5, GGH, THUMPD1, KIF2C, GNG7, FMO2, CCNL2, ABHD11, SLC7A5, IL1B, FCGBP, ISYNA1, OSBPL6, KIF13B, CNTN3, SYT3, UBE2C, CA11, AKR1B1, SOS1, HOXC11, GLIPR1, CPNE7, MICALL2, SCD, ANKRD16, SAP30, S100A9, CAPS, KCNS3, PAQR6, NOX3, CD14, TLR9, ENTPD5, CCNA2, PKN2, FGFR4, LRRN1, ITGB5, NXN, ABCD3, RGS5, CCNB2, MAP6D1, AOC2, TAF6, CCNE2, SS18L1, RNF213, CENPM, IFITM2, PCYT1A, GRB7, COL8A1, ETS1, KRT86, CX3CR1, CST5, PRAME, CALD1, NDNF, NCAPG, CDT1, AURKB, AK5, MDH1, LEPR, CCNB1, DSN1, WFDC2, SC5D, PURA, PTGS1, GFUS, PRELP, CRIM1, RGL2, KLC2, FCGR1A, SLC38A2, MAGI2, CHI3L2, MAPK8IP2, MTUS1, STARD10, FOS, RBP7, NEK2, PTPRS, MMP1, ASF1B, TYMS, GDPD3, MYH2, ANK3, RLN2, MLLT3, TRIM36, PER3, SETBP1, ENPP4, NEBL, SPP1, ZNF608, FMO5, GLYR1, PLEKHA4, KIF4A, PILRB, RHPN1, SELL, LLGL2, ECM2, ABCC11, RRM2, CDC42EP3, HMBOX1, SCG2, TPX2, PROS1, PLEKHS1, PLAAT1, PGC, SRSF10, WDR33, MAD2L1, CYP26A1, IRS2, BTG2, DIRAS3, LY75, CDKN3, GRP, BZW2, EFEMP1, CDC6, SLC4A3, INAVA, GABBR1, UBE2T, EPS8L1, FOXP1, DEGS1, SLC1A1, PIP4P2, MATN3, COL7A1, GTSE1, DIO1, CYBRD1, GJA1, NRIP3, DKK3, NUCB2, ZNF281, S100B, PODXL, GSDMB, SLC16A4, LRRC17, TTK, SLC4A8, CDH11, ENC1, NSUN5, LILRA2, TNNT1, PDGFD, MPP2, PGR, P3H3, SEMA6D, SMARCA1, TM4SF1, CACNA1H, HIGD1A, STARD3, UHRF1, EPHB4, SPA17, OSBPL7, STC2, GPR34, SMARCD2, LYL1, TK1, MCM2, ITGB4, QDPR, ATAD2, SGK3, EIF4EBP1, FHL2, FZD1, FABP5, PYCR1, TCEAL3, EGR1, TMEM40, RNASE6, EEF1A2, ASPN, PLXNB1, PCM1, ACADSB, GASK1B, IBTK, SLC2A10, KIF20A, UBE2Q1, BCL2, TINCR, GLRB, SPDEF, EFEMP2, DYDC2, SMC5, FST, CHRD, CENPU, CEP126, KYNU, PKIB, A4GNT, QSOX1, TRAF4, FARS2

Column: pone.0022274.s002.xls-GSE9893_DEG-Unnamed_4
Genes (223): EPS8L1, CENPM, LILRA2, SMARCA1, ITGB5, ANKRD16, CRIM1, STC2, SLC16A4, SLC4A8, CST5, SAP30, THUMPD1, MMP1, KIF4A, OSBPL6, MCM2, ENTPD5, COL7A1, SLC7A5, ABCD3, MDH1, CCNA2, SPA17, TNNT1, ABHD11, GLRB, GRP, CCNB2, SLC2A10, MLLT3, CALD1, STARD10, PCLAF, UBE2C, PCM1, SPDEF, AOC2, NQO1, SLC1A1, NEBL, ECM2, TAF6, MCM4, ASF1B, SCD, LY75, SRSF10, GRB7, KIF13B, ZNF281, ASPM, HOXC11, CHRD, FCGR1A, PLEKHA4, MATN3, TRAF4, UHRF1, EFEMP1, KCNS3, PODXL, PCYT1A, SCG2, CENPU, UBE2S, GPR34, PKIB, LST1, CYBRD1, NUCB2, CDC6, CYP26A1, RNF213, DIRAS3, SELL, CA11, RRM2, FOS, PLXNB1, PGR, CAPS, RHOBTB3, NXN, UBE2Q1, GNG7, PRELP, TK1, DIO1, EEF1A2, UBD, ITGB4, GSDMB, IFITM2, SHANK1, CACNA1H, CLDN4, WFDC2, ETS1, DKK3, FXYD5, PROS1, FMO5, GLIPR1, MS4A7, RERG, SMARCD2, QSOX1, TTK, NOX3, ENPP4, LRRC17, P3H3, ASPN, CDH11, SLC4A3, GPR137B, KYNU, PGC, COL8A1, NSUN5, FZD1, KIF20A, GTSE1, CDKN3, CCNE2, EPHB4, ACADSB, ENC1, MPP2, IBTK, SC5D, TM4SF1, TLX3, EFEMP2, IL1B, MAPK8IP2, SOS1, AK5, PLEKHS1, PKN2, OSBPL7, MTUS1, PER3, DSN1, ABCC11, SGK3, MYH2, RHPN1, LYL1, LRG1, KIF2C, FGFR4, CNTN3, RGS5, TRIM36, PTGS1, NRIP3, GGH, DEGS1, RBP7, FST, LLGL2, PTPRS, NEK2, FOXP1, CDC42EP3, STARD3, WDR33, CPNE7, PAQR6, BCL2, FHL2, PYCR1, FABP5, EIF4EBP1, FMO2, CHI3L2, ANK3, SMC5, PURA, CCNL2, KRT86, TYMS, TCEAL3, BTG2, QDPR, SS18L1, AKR1B1, RGL2, LRRN1, CX3CR1, RLN2, BZW2, AURKB, S100B, SPP1, FARS2, PDGFD, CTF1, TPX2, PILRB, PRAME, SLC38A2, MAD2L1, FCGBP, CCNB1, TMC5, SETBP1, TLR9, CD14, A4GNT, S100A9, VWA5A, ITGBL1, EGR1, GFUS, IRS2, LEPR, GJA1, RNASE6, TINCR, PLAAT1

Column: pone.0022274.s002.xls-GSE9893_DEG-Unnamed_8
Genes (236): EGR1, GLRB, PAQR6, MAP6D1, SEMA6D, WFDC2, FOS, PLAAT1, SLC4A8, SC5D, TM4SF1, DEGS1, LRRN1, GLYR1, MAD2L1, EFEMP2, STARD3, PER3, LY75, THUMPD1, CLDN4, MPP2, PGR, SPA17, MYH2, CX3CR1, FCGR1A, KIF2C, ETS1, RGS5, CRIM1, CYBRD1, S100A9, P3H3, PGC, SS18L1, MATN3, TCEAL3, QDPR, ECM2, STC2, PIP4P2, DIRAS3, SLC2A10, GJA1, SELL, HIGD1A, TAF6, CDT1, CHI3L2, FZD1, BZW2, FGFR4, HPGDS, LLGL2, PODXL, MMP1, BCL2, TMEM40, PURA, PCYT1A, RNF213, KIF13B, PLXNB1, PKIB, HMBOX1, RBP7, CENPU, CEP126, DKK3, CHRD, CAPS, SGK3, RNASE6, FXYD5, RRM2, PYCR1, OSBPL6, AK5, PTPRS, SPP1, SLC1A1, CNTN3, COL8A1, CDH11, ATAD2, FAM193B, ANK3, COL7A1, GFUS, WDR33, TTK, NEBL, CDC42EP3, TRAF4, SOS1, UBE2Q1, ABHD11, ANKRD16, ABCC11, CACNA1H, TMC5, SMARCD2, GPR34, LYL1, ENC1, SCD, CPNE7, CYP26A1, SAP30, GRP, TRIM36, FHL2, CA11, PROS1, NCAPG, CDKN3, SLC7A5, KRT86, ITGBL1, EPHB4, ENPP4, LEPR, ITGB5, CDC6, PCLAF, PKN2, CCNB1, ASPN, PRAME, INAVA, NEK2, CALD1, MICALL2, MLLT3, FOXP1, RHOBTB3, UBE2C, ZNF281, CTF1, GDPD3, AOC1, SMC5, OSBPL7, KIF4A, GNG7, DSN1, KLC2, CD14, SCG2, CRYBG1, NXN, S100B, RERG, PLEKHA4, BTG2, PLEKHS1, TYMS, PCM1, SHANK1, MCM2, ISYNA1, TK1, KIF20A, AKR1B1, ASPM, LRG1, EIF4EBP1, SMARCA1, SETBP1, FMO2, GTSE1, GLIPR1, SLC16A4, NSUN5, QSOX1, IBTK, NUCB2, NOX3, PILRB, GPR137B, RHPN1, ENTPD5, FARS2, EFEMP1, TLX3, ABCD3, DYDC2, NRIP3, HOXC11, PTGS1, VWA5A, TPX2, SLC38A2, A4GNT, PDGFD, IRS2, ASF1B, EEF1A2, KCNS3, IL1B, ZNF608, RLN2, MDH1, GGH, SLC4A3, ACADSB, MTUS1, CENPM, TNNT1, AURKB, CCNE2, NQO1, AOC2, SPDEF, CCNA2, CST5, FST, PRELP, EPS8L1, GASK1B, PDP2, LRRC17, GRB7, CDK1, CCNB2, UBE2T, NDNF, MS4A7, KYNU, FMO5, MAGI2, MAPK8IP2, MCM4, ITGB4, GSDMB
